Paper: PMC12332169
Source: Rummagene, which extracts columns of genes from supplementary tables. Genes are given as human symbols even where the study used another organism, and not in the table's order.

Column: 41598_2025_Article_13604.nxml-Table_5-HNSCC_Subtype_1; 41598_2025_13604_MOESM2_ESM.xlsx-S13-Results_from_the_DGIdb_database_showing_gene-drug_inetractions_along_with_the_score_for_the_PathExt_subtype_1_key_genes; 41598_2025_13604_MOESM2_ESM.xlsx-S13-Unnamed_7
Genes (10): MDM2, SRC, HSP90AA1, EP300, AKT1, ESR1, CTNNB1, JUN, STAT3, TP53

Column: 41598_2025_Article_13604.nxml-Table_5-Unnamed_3
Genes (8): SRC, AKT1, TGFB1, EGFR, JUN, STAT3, MYC, CTNNB1

Column: 41598_2025_13604_MOESM2_ESM.xlsx-S1-Frequency_of_genes_obtained_from_PathExt_in_Subtype_1
Genes (2377): MYBL2, ACP4, KLHL25, RBM39, ATP6AP2, NT5E, FRMD1, CCDC90B, ECT2, SCT, ARPC3, MAPK3, CCL3L3, SOCS1, ACBD4, SMAD9, CCNQ, CPNE3, CDC25B, ATG16L2, PQBP1, BIRC3, ESR1, DCK, GATM, KAT7, TYMS, PSMC2, VRK1, PCDHA4, NMI, ARHGDIB, DOK5, FXYD6, CRLF3, SMAD2, CPSF4L, RBX1, LY6E, NR2C1, DDX60, PSMB1, HIPK3, CBLC, SORBS3, MAPK13, MYO6, ALAS1, POU3F2, ZNF655, POP7, PUM2, MAFF, ADH1B, TOP3A, PSMD2, GPT, B2M, CCL17, RFX5, MAP3K13, HMGN3, FGA, CALM3, TXNIP, ZMYM3, DONSON, HSPA4, EXD1, CDC42EP1, DLG2, E2F1, GSC, SYNE2, E4F1, FGF4, ITGA6, MAPK11, CAMTA2, DAB2, MDM2, CNTNAP2, ATP2A2, CCR8, IL23A, S1PR1, DDX50, COG8, MYL1, EFNA1, CCNO, EARS2, CASP2, CD53, CIITA, REN, LMNB1, CRIPTO, CETP, NTRK2, PLSCR1, SOCS3, ATN1, EIF2S2, CSRP2, PCNP, RAC1, IL7, EIF2B5, TEX15, PC, SREBF1, TOB1, CMPK2, CLDN1, EIF4G1, PRKAR2A, NUP35, ACOX1, NDUFA13, CHEK2, CRKL, ABHD11, CAV1, COG5, SMARCA2, SPG7, ARG2, EEF1D, EPHA5, BDKRB1, RIGI, CSF2RB, GLUD1, CCL22, GRIN1, CDH24, CDKN2AIP, ATXN1, ANPEP, USP14, CREB1, BCAR1, NCOR2, CDK2AP1, CTNNA1, DBF4, IL20RA, ZFPM1, MLX, EIF4B, LZTFL1, BAZ2B, BATF, AURKB, STX4, CDH17, CRMP1, ARSB, CRIM1, RET, NXT1, CCNG1, OR5AP2, CHIC2, CDH6, MAP3K3, C2, GSTA5, CSDE1, MAP4K5, VPS4B, CALR, UBE2E1, SLC11A2, PCYT1A, RUNX2, TNNC1, ADIPOR2, SSTR1, PPP1R12A, CCR5, TGFBRAP1, YBX1, IGFBP3, PARD6B, CAMK2G, CHRNA5, ATF4, CXCL9, BDNF, DNM2, CSNK1G1, CCL3, ANK3, PIAS4, PARK7, IMPDH2, PSMD1, ZXDC, HADHB, BCKDK, CRIP2, MCM5, CALCOCO2, ZFP36, PIAS3, BTG3, SMAD1, NOS2, MED23, BNIP3L, CDC42SE1, TRPC6, NCOA6, ADCY1, KIAA0586, CXXC5, FLII, BICDL2, SHMT1, TMSB4X, ATP5F1A, RAN, KRT17, TBK1, CXCR5, CCNC, ILF3, LSM7, NHLRC1, FBXW5, TUBB3, ADORA2A, CXCL6, YJU2B, ATXN1L, CASP10, EHF, FDFT1, MAPK6, CAMK2A, TIMELESS, FAM50B, ATXN2L, VCAN, CLDN16, MAP1A, MYOZ1, ADCK2, MTA1, MCUB, CYP2A13, CDK10, ITGB4, NR2F2, VIM, LDLRAP1, UNC119, IFITM1, NOTCH2, BAHD1, DPYSL2, LYZ, MAPK14, HNF4G, GINS1, MED24, UCHL1, CC2D1A, SLC44A3, CAP1, FN1, CAMKK1, OAS1, EP300, EYA2, NCAPG, CSNK1G2, ZNF227, CAMK1D, SHMT2, SMARCA4, NPY1R, GALR3, BAZ1B, CBX3, TFRC, UTRN, LAS1L, MYO5B, ACTC1, RND1, XCL2, IQGAP1, CIT, VPS37B, CDKN2A, ITGB6, NIBAN2, UQCRC1, GPBP1L1, KRT6A, COL1A1, CCK, PIP4K2B, CSNK1A1, SH2D2A, JAK2, DRD4, ANKRD1, PDIA3, CA12, PSMA7, MCM2, CDK7, PA2G4, BTBD1, AREG, MGMT, TRAF2, NTN1, GRB7, EIF4ENIF1, ADIPOQ, MAGEH1, RANBP9, CDK5R1, BRI3BP, SMARCD1, MYO1C, ADAM15, VPS25, RAVER1, SERPINB3, SART3, H1-0, MYO10, DDX17, PSMB7, DDR2, ARRDC2, DLGAP5, MOS, GNB1, EGLN1, CPE, MINK1, ZNF512B, CDH2, SPTA1, CCDC97, IRF7, TYK2, ADRB3, CDK1, ELOB, UAP1, ADCY9, GSTM1, RIPK3, TRIM68, HNRNPU, MED28, KLF2, DUSP11, CD82, GSTZ1, CYP2E1, KHDC4, SRC, NFATC4, DYNC1I1, CDC45, DLG4, CD79B, NCOA3, STAG3, DBF4B, ELAC2, CXCL12, KCNQ4, YWHAZ, CD2AP, CLU, ELL2, SLC26A1, RFX1, MAP4K2, CPNE2, IFNGR2, DIS3L, MYOZ2, PICK1, FAS, ADRB2, LIPE, NR1H2, ORC6, DMD, ADSL, GSTM4, CTBP1, SKP2, PRKCZ, MYPN, H1-5, RPS28, HOXD4, LAT, OPN1SW, SRY, MEIS2, CDC6, TIAM1, SAT1, PNRC2, ARID5B, ACTA2, PSMD3, AGT, SPTAN1, DSP, ACTL6B, BMX, NRIP2, CSDC2, LDB3, PPARGC1A, EIF5B, CCNK, CALML5, ASPG, UBXN1, TLE1, BCR, ARHGAP1, MAPK8IP2, PMF1, TFDP2, CLCF1, KYAT1, PTGIR, UGDH, DRD3, ELF3, AKR7A2, IGFBP7, NRCAM, ATL3, RGS2, PAK1, PSEN1, CUEDC1, DUSP10, KHDRBS3, PRKAA2, LEP, DGKZ, PYGB, MSN, MYBBP1A, F2R, TP63, EIF4H, MED17, AGRN, NMNAT3, CNBP, FGFR4, CSNK2B, CCR10, ALDH7A1, RAD21, NCR1, DZIP1, PTGES3, ABL1, HSP90AA1, TUBA1A, ID3, CST3, ASL, MERTK, SYCP3, TGFB3, ARRDC5, ZBTB16, SACK1A, DHRS1, APOB, APRT, ITGB1BP1, EID1, FGR, CAMK2D, AQP1, CCM2, UGT1A7, BAG1, ACAA2, FOXA2, SLC25A10, CCNA2, EPRS1, ANKRD23, BANK1, SECTM1, BARX1, SLC9A2, S100B, CANT1, KDM1A, NCR3, CENATAC, VDR, GNG4, ALDH3A2, DPM1, CDK8, LPL, ABCC5, CCL19, AFMID, TSG101, MT-CO1, ERBB2, PALLD, ASNS, GLA, ETF1, ARGLU1, EIF2AK2, WNT1, FOXP4, OR2B6, MED21, ROCK1, NXF3, BLNK, GSTA4, ALG3, KLF4, TSC22D3, RHOG, GZMB, TMOD1, MEOX2, MNAT1, MDFI, SERPINE1, PIKFYVE, ARHGAP27, TNFRSF1A, EZR, AXL, DHX8, MRPL4, ENO2, ADRM1, IL2RG, CFTR, BEX2, TXNL1, MYOD1, CIDEA, FANCC, ADH6, DUT, NDC80, ACTN4, CILP, CD9, LGALS3BP, ACTN2, CD3G, GNG5, DHX9, CASP1, NCOR1, ACTA1, EXOSC7, SMN1, NMUR1, RARA, PINX1, CDCA4, HTR1A, UGT2A1, NLRP1, CCDC25, CUBN, RIBC2, RPL11, TNNI2, DOCK2, CYP27A1, FAM76B, PTPRU, CDH11, CCL15, CCND1, CENPL, HS3ST3A1, STAT5A, CXCL13, FCRL3, PSMD11, PI4KB, RNF14, OLIG2, RHOA, GOT1, ANKRD13C, LDLR, OTUD7B, NRIP1, RUNX3, GNA13, MED13, EAPP, CCR4, CDKN2C, EHMT2, GUSB, ABCB10, UCHL5, CXCR2, NPHS1, HSPB1, PSMC1, CD99L2, TACC2, MAP2K7, BARD1, BATF2, ITGAM, ORC4, FHOD1, RGS9, CCL20, IDO1, SSBP3, SGO1, ITGB2, AKAP1, ICAM1, CCDC40, LIMK1, BCL9, BCL11A, HDAC4, DDAH2, BAAT, NIPBL, TXNDC17, CHMP1B, NME2, ZNF639, AGXT, PIK3R1, GFAP, DCAF11, KCNQ1, CBX8, NEUROD1, SCYL2, FEZF2, CDK2, DMWD, AKT2, CALCA, DHX29, DHRS2, TCF4, H3C2, CNOT6, CD81, ACSL5, NRAS, FAM168B, LRRFIP1, CCR7, PML, CDC42SE2, GSK3B, ACP3, GTF3C1, BRCA1, CD38, HNRNPK, TGFB1, OASL, KHDRBS2, PRKX, OCRL, FRS2, GRAP2, DNMT1, EPHX1, XPO1, MAPK8IP1, ADPRS, DDO, PLA2G6, LCN2, INPP5B, ZZZ3, CYP2S1, FCER1G, DAXX, ACTR1A, DMPK, ITGA2, PLXNB1, GPRASP1, ASH2L, APPBP2, UBE2I, PTPN1, MYC, LSP1, GPX2, B3GALT6, COPS6, IRF1, HOXA5, TP73, GPX1, CD28, EIF3I, CEP43, TRIP10, FGF1, PRKAR1A, CDK4, LCK, FGFR2, CBL, OPTN, PIAS1, CIZ1, MDM4, USP21, GNG2, PDE3B, ACVR1C, EDN1, CCL4L1, CD302, FEN1, FCGR3A, CCDC85B, ANAPC11, PARD6A, GCLM, METTL6, LAMB3, CYP1B1, PTMA, POM121, EXPH5, MGST1, ACTN1, RXRB, CHD3, MAPK7, GSK3A, PNN, ACVR1, KIAA1217, CLASP1, CTSA, PTN, HLCS, BCL3, ATMIN, AP4S1, BAHCC1, AHI1, PSMB6, CCL18, ADH5, PRKCD, CT45A1, BRCA2, HERC5, CD27, AXIN2, SREBF2, CEBPG, UGT2A3, CD79A, GRK5, ADORA2B, SIRT1, APOBEC3G, NRP1, ADRA2A, HDAC3, HMOX1, YWHAB, BOLA1, KCNA5, MAPKAPK2, CTF1, CD7, NEK6, PDHX, PUF60, CARD10, GSTM5, IFNG, OR9G1, PALB2, NCOA2, MCM3, APOC1, GABRA1, HDAC5, CELSR3, OTX2, CCL5, LRSAM1, DLK2, KRT8, CTR9, ARHGDIA, FRK, CD40LG, WAPL, CHGB, HGD, CAPN3, CBY1, CCL2, CNTN2, OR7G2, KIR2DL3, ZNF217, S100A7, AHRR, CDCA3, ASRGL1, ASCC2, OR2V1, CIAO1, CDK6, CD8B, ANKS1B, NSMCE3, ATF3, BCL6, GSS, MYF6, DNAJB2, PTEN, CAMKK2, COTL1, GRIN2A, GAL, EPHA7, C3, ACY3, PRAM1, APLNR, NPC1, GSTA1, NR4A2, PSME3, TRIM24, CSNK1E, EPHX2, NCOA1, ALDH6A1, ETV1, ACAA1, E2F6, CLIP1, CDK9, ALDH2, HSP90AB1, MYO3A, BMP3, IFI16, PRMT1, APPL1, RBBP7, MKNK2, EBF1, CGB1, NONO, IL20RB, LCMT1, ZMIZ1, HSFY1, ADRB1, RB1, DIDO1, SULT1E1, MYLK, TLE5, GLRX3, ABI1, NR4A1, CRYAB, ING2, NSUN3, KAT5, NGFR, DOCK5, PPY, OR7D4, CAMKV, PTPN3, H2AC16, PIK3R3, TPM1, PIM2, MST1R, B9D1, CS, IRS4, HDLBP, PPIE, EPS15L1, CD3D, MAP3K5, GADD45G, KAT2B, TRIM28, INS-IGF2, CXCL2, DAPK1, VPS37C, FYB1, PF4V1, HEBP1, DUSP16, LRATD2, KIRREL2, KPNA6, ARVCF, CYFIP2, OR52W1, OR2V2, ALDH1A1, MED27, AIF1L, ORC2, KLRB1, CCL23, COMMD9, ANKS1A, CALCOCO1, HMGCS1, NR4A3, GLS2, WDR5, ACY1, AKR1D1, CANX, CALB1, ICAM2, STRN, VAV1, ZAP70, VAMP2, SLC40A1, DDX18, TRIP13, CLTA, CSAD, NEK3, PCSK1, PIK3CD, ACP1, MCM7, BMI1, HLA-F, CRK, MYBPC1, RNF4, NTRK3, ANAPC10, KLF13, ABCA3, AURKAIP1, MED20, CTDP1, TPI1, HCLS1, ANXA9, COG1, ACTB, DYNLRB2, ARHGAP32, VAC14, SPRY2, NT5M, CBX2, NOC2L, CAPN2, MSH3, LTF, GHRL, JAK3, DHCR24, JAK1, OR2A2, EPS8L1, DPYSL5, NT5C3A, SND1, ARF3, SPARC, NPW, CRTAP, ISG15, NPDC1, TNK2, ARSL, APBB1IP, SFMBT1, EZH1, HLA-B, SIT1, ZFHX3, BRD9, MDH1, LUZP1, GPX7, DAPK2, AMT, CFB, ANKRD2, CAD, NFATC3, ALDH18A1, GIPC1, PLK1, ITPKA, PNKP, BMP10, PSMB10, COL4A3, PSMA2, ZNF165, SERPINB1, PMAIP1, ASPA, PPP1R13L, NR5A1, AGPS, KCNH2, GZMA, STAP1, XRCC1, ELOF1, MYOT, H2AX, EPS8L2, RFTN1, OR8U1, TNNT1, KCND1, ATP2B2, GPX6, GNB3, RRM2, PIK3CG, IRF3, IFNAR2, CXADR, GABRB2, POR, RRAS, MDH2, ENO1, MAP4K1, MYD88, RHOXF2, CDO1, LMO4, DAP3, SCARB1, GSTA3, PIP5K1C, MMRN1, CLIC6, HADHA, MYL12A, ARHGEF19, ANAPC7, EPB41, ZNF638, CLTC, SET, BFAR, STUB1, MDC1, MYL3, PARP6, EPAS1, IRAK3, IKZF1, PIP5K1A, CD164, PSMD8, PAX2, IFITM3, TLE4, CALML3, CBX1, MS4A1, DNMBP, IMPDH1, H3-3A, CLSTN3, THRA, NEK2, NOL7, PRDM10, CD80, REPS2, ELOC, CD4, SP1, MUC1, CLDN4, ATF7, CNNM3, LRP2, CALD1, CLYBL, CD22, CNTF, CBFA2T2, SOX9, MAP2K3, BAX, ABI2, EPB41L2, EIF2AK1, TPM4, MX2, SRFBP1, OSMR, ATM, OR10P1, MED4, OR1D2, GAS2, SDC1, KCNA4, HLA-G, PRKCG, JUNB, CELF3, FLNC, MITF, DUSP21, IGF1, TBX21, OR1K1, UBC, RORB, GNAI2, PTH1R, AP2A1, CUL1, DDX54, CLCN3, PRKACG, CTDSPL2, KRT15, CTNND1, AKAP13, GSTO1, CCNB2, WASF2, CD36, CTLA4, APOC3, PPP2R1A, CSTF1, CD74, ZNF135, ADH7, NANOG, ETS2, SEPTIN9, GNAS, PTTG1, NPM1, TTF2, POC1A, ERBB3, YES1, CLN6, MACF1, PSMC3IP, ENSA, PLAU, TGS1, SMC1B, SSX2IP, UGT1A9, PDZK1IP1, DDX4, PRKAR1B, PREX1, ACAD8, TPM2, RAMP2, DTX3L, KLF3, JUND, EPHB1, COL1A2, CYP3A5, CSH2, CD14, DNAJC9, ATP5PB, CASP3, NCAPD3, ITGA7, EIF4A2, DLG3, NRTN, PSMB9, NR2F6, UBQLN4, GADD45A, RPS6KA1, SH3RF1, ESPN, EGR1, PCNA, CNTFR, ACLY, AURKA, EXT2, NOS3, HEXIM1, GOLGA5, ADAM12, RAD9A, GLUL, GINS2, SNCA, EPHB6, CRYAA, IL6, FHL2, PLA2G4A, CR1, CP, KCNAB2, CREBBP, IL9, DDX3X, SH3BP5, GSTO2, RCHY1, CCR6, CD63, DLST, NEB, TBC1D2, PER1, CYB561, CCL8, PSMC4, SCNN1A, CLK3, MYBPC2, VASP, APOH, NFATC1, MAP3K11, LYAR, ASCC3, PAFAH1B3, ALOX15, CD48, BTK, CKM, FEM1B, BLCAP, HOXA10, PPP4C, DSCC1, CR2, ANKRD13A, HDAC1, ANKRA2, DDX46, CDKN1A, PTBP1, CHD9, MAP2K6, PROC, PRMT7, MAGI1, ETV6, ARHGEF4, INPP5E, TTN, ENPP1, TNNT3, CAPN1, CDK5, EIF6, CCND2, ITK, BLVRA, DSE, CPSF3, EN2, WIPI1, FLOT1, AMPD2, B4GALT1, ZNF426, NAP1L4, SIN3B, RNF213, MAPT, SIVA1, CDC25A, ACTR2, MYL12B, AKT3, ID2, GSTK1, THAP10, MCF2, ADSS2, SH3BP2, PRDM9, HDAC6, PTPRF, CCN2, SDC3, USP18, FMR1, C1GALT1, RAD51C, CYP3A43, AFG3L2, DAPP1, SMC3, SLC10A6, DCLRE1B, IARS1, ARF6, TERF2IP, SOS1, ADCY4, AR, PFN1, PNOC, OR10G3, TNC, SACK1H, PIN1, DOCK8, CCND3, GRSF1, NRBP1, MRAS, CX3CL1, TAF9, ADAMTSL4, RAB11A, PLAT, KLHDC7B, SLC35A5, PPP1CC, MATR3, CTSD, PLCG2, IL2, FPR1, CASP8, ARL3, GRK6, GPRIN2, CD5, CDC37, ATG12, CTBP2, ACAT1, TAP1, MCM3AP, EZH2, BDH1, AMOTL2, TMT1A, HSCB, TGFB1I1, KCNF1, EOMES, TP53, FOXO3, EPHA1, MAT2A, CUL5, ANXA6, IL2RB, MMP9, CCR2, BAZ2A, CNN2, TLR8, LNX1, FBN1, MAGED1, AIM2, HRH1, AVPI1, H2AC20, ETFB, ARRB2, MYH1, KCNA3, GNAL, CTSF, ACTN3, PSMC3, CLK1, GCLC, DES, EXOSC3, CXCR6, A2M, CLDND1, IRS1, N4BP3, NRIP3, SYCE2, CD72, ARRB1, SCYL3, NUP107, ACVRL1, SATB1, CDT1, SMPD1, PSMA3, COMT, INPP5D, RAI2, GRAP, CSK, MAP2K1, CRB2, PDCD1, CSRP1, PITX1, SHC1, ITGAX, TRIM63, CEP290, PIK3R5, MYCN, ATP5MC2, DDIT3, MYL4, MECOM, NR1D2, ACVR1B, CES1, YWHAQ, RPS6KA3, IFIT3, ORC3, ARPC5, PAAF1, FBXO32, ANKFY1, FMN1, MYLK2, MTSS1, CDKN1B, RSAD2, MAPK10, RBM17, CES2, IFNA14, ALDH1B1, UBE3A, NTF3, RXRA, LCP2, IL1R1, EFNB1, FOS, GAMT, RAMP1, RPS6KA2, AAGAB, SIX4, PRR13, C8G, ABLIM1, GNAZ, CD55, PLS1, MED31, MAP2K4, GRIN2C, HOXA1, DAG1, MAPK8, NUDT18, CBLB, VEGFA, AHR, THAP7, KCNAB3, IL12RB1, MAPK1, EXOSC1, PHKG2, PTPRC, IKBKB, TNNI1, MAP3K8, CASP7, DUSP22, KCNS1, ILK, ITPKC, CD40, CSH1, GNMT, PTPRA, HK3, DOK7, TJP1, COMMD3, ZNF24, RRAS2, BLM, NMU, MDK, UXS1, FOXO1, NF2, NR3C1, TFE3, JMJD1C, ARPP19, SAXO2, ASF1B, CDH7, GPX3, RAC3, CD86, SOX2, SACK1B, CD8A, ANAPC5, UBA2, FOXA1, LSM2, OR52D1, CSNK1D, NANOS1, GSTP1, DLGAP4, SMAD3, CAPNS1, USF1, SPOP, C5, POMC, PLSCR4, GP1BA, RHOV, FBXO31, CDC42, SPTBN2, FABP1, APP, MCHR1, DHRS3, CNPY1, PHF1, MYL2, KCNIP2, FCHO2, RPS6KA5, NCAM1, HPCA, GNAT1, ACADVL, RPS6KA6, GSDMC, MCM4, CDH1, ANKRD30BL, PDE8B, IL7R, ALOX15B, IRF4, MTNR1A, LYPD3, STAT1, WBP11, CLCC1, CHCHD3, CAMLG, CYP2C8, OLIG3, IFIT1, CBLN2, PFKL, MYOG, HBEGF, ACP5, VCAM1, ITGB3BP, TYROBP, MLNR, CPOX, CLIC1, CSNK2A2, TEAD1, ASPSCR1, CDH3, SMC1A, NR1D1, NFYB, TOPBP1, GABRA6, TCAP, MGST2, OAS3, DEK, FGF19, SSTR5, DYRK4, GRB10, LDOC1, CD3E, ADM, SLC25A4, BCL2, CALCRL, CEBPA, CCDC163, CSNK1G3, HNF4A, NIF3L1, GPER1, LRP8, ABAT, PPP1R9B, FAAH2, CDC25C, SLA2, GMPR, CCL21, ANXA1, MET, BCAS1, AKT1, ARMC6, BRD2, CTCF, FOSL2, LINGO1, KLF5, DOK1, LRIG1, KCNA2, LATS1, LRCH3, GGT5, PRKCA, COL3A1, ALOX5, KITLG, DOCK6, CASK, VHL, MAP3K10, CCL28, TCF12, PTGS2, DDX25, CALM1, EEF1A1, GRM7, STAG2, GPC1, ATF2, BCLAF1, FASTK, AGXT2, IDE, LRP12, RASA1, ITGAL, ALDH4A1, USP11, STAT3, CCNB1, KCNC1, HCK, GNAQ, BRD3, IFIT5, DUSP2, TRIM27, BMAL2, NBN, PTPN11, EPB41L1, BMPR2, POU5F1, TBL1XR1, GTF3C3, FGFR1, PTPN12, PSMC5, MYOC, OAS2, QPRT, PSMD5, IL10RB, COPS5, APOM, SVIL, PRLR, TRAT1, HPRT1, NGF, C1QB, SLC8A2, DTL, IL18R1, ASAP2, NUCLEOLIN, ITGA5, DDX5, SELP, MND1, CCNH, GATA3, AAK1, GTF2A1, EPS8L3, KIFC1, FBP1, MVP, PSMB5, ING1, HES1, ABCD3, PLCG1, CSTF2T, FABP4, KAT2A, APC2, ELP2, FCER2, EWSR1, GAD2, FMNL1, VPS4A, BAK1, ACP6, HPS4, CD2, CITED2, ASS1, NUSAP1, IL16, PBLD, PRMT6, GBP2, PTCRA, GNG12, GSN, CHRM4, HIF1A, AIRE, HLA-DMB, APLP1, PIAS2, SERPINB4, ATP6V1E1, HMGB2, PRMT2, PARD6G, MYO7A, SLA, CDK3, PRKDC, ABHD4, FZD5, ATXN7, RPA3, CST6, IKBKG, JUN, ACTG1, RAD54L2, ETV4, RPA2, STAM, EVX1, CBX4, SERPING1, NFATC2, MX1, KRT19, CCNE1, RAB27A, KRTAP4-12, DICER1, GAPDH, NMRK2, MRPL10, GSPT1, ITGA2B, GAD1, ANG, LEF1, ROCK2, CFL1, HMGN2, PCK1, CADPS2, QTRT1, DNTTIP2, EIF4E2, WDR33, MBNL3, AMELY, SIN3A, DDX60L, AKAP9, NADK, SOD2, AKAP8, SHC2, ATP13A2, PELP1, NMNAT2, EXOSC5, RARB, PARP9, RAD23A, CAMK2B, HDAC2, XRCC6, CTTN, KCTD15, GTF2F1, BCAS2, TERF1, UBE2A, KEL, LIF, KRAS, HLA-C, POU2F1, CD69, GDF9, PSTPIP1, TGIF1, SUOX, CYP2J2, DPAGT1, CSF3R, INSR, CCL1, AP2S1, BTD, KCNH5, HERC6, LAPTM5, BST2, CDC5L, NR2C2, BST1, SP3, FAM107A, IRF5, FLNA, E2F3, DAB1, PRKD2, PPP1CB, ZNF408, FYN, GPBP1, SRGN, CD19, B3GALT1, KDR, BUD23, GPX4, ADAMTSL5, HTR1E, HSD17B6, MAPK8IP3, ORMDL3, TNFRSF14, MPHOSPH8, MGST3, CD247, TLN1, FASLG, DDX19A, DUSP6, PTK2B, CFD, CALML6, BACE1, EP400, MYLK3, KCNS3, USP7, MXD1, NCBP2, ALDOA, CTNNB1, SPTB, MYB, DHRS13, CFLAR, LMTK3, PSMA8, PAX5, DOK2, PSMB2, MCM10, PLEKHG2, FBXL18, GCAT, RAP1GDS1, ACP2, KRT14, NISCH, RACK1, IL6ST, CSAG2, CD44, SPI1, MYH2, APOL4, GRK2, CSHL1, COPA, AGR3, ASB2, BUB3, BEX3, CYBB, ATOH1, ZMIZ2, LRP1, PPBP, GIPC2, FHL3, CLUL1, MYL9, GNAT2, NUP214, USP16, CXCR4, ERBB4, CTDSP1, NPPA, CCNL2, PEX19, HIRIP3, SMAD4, PSMD9, DAZAP2, IFIT2, IL17REL, PHLDA2, AKTIP, CD24, DBP, VPS37A, KHDRBS1, KRTAP3-2, GGT6, AHCY, MTHFD1, UBE2C, AGR2, YWHAH, SYCE1, GMPR2, FGFR3, TRAF3, CLDN7, ARL2, ANXA7, EDNRA, VLDLR, UBE2D1, MAP3K12, TMPRSS2, CDC14A, PI4K2B, WRN, ACOT12, ATP7B, UNG, ASCC1, ADCY7, GJB3, IRAK1, NHERF1, ARHGAP33, ANK1, CORO1A, CCNE2, GOT2, CCL25, ANKRD22, PRKCB, C3AR1, KIR2DL1, CALM2, NT5C2, PPP1CA, GDF15, KPNA2, UTP6, CSRP3, TFEC, FANCI, ACKR3, ACACA, CBLL1, HMGN1, CYBA, LAP3, MYOZ3, GPRC5C, PSMB8, USP6, EEF1B2, ESRRA, COPB2, IL1A, ACAT2, RASSF5, NTHL1, INS, CDKN1C, ADORA1, HSPA5, MAPK15, NTS, TUFM, CDC7, TOLLIP, GRB2, GNA12, SELE, APOL6, RAF1, PGAM5, TINF2, STAT2, DLGAP1, CHUK, NPY5R, CD2BP2, KIRREL1, PIK3CB, HOXC6, XRCC5, CDCA8, TUBB, TSC2, OTX1, BANF2, CCDC59, ZBBX, SUMO1, DCP1A, BEND6, CERCAM, CTNND2, MAP3K7, BRD4, ADSS1, DDB2, UCN, PIK3CA, UBE2L3, CYP2C19, FSCN1, S1PR4, ERF, DAZ1, MAFK, SUZ12, C7, ABCA2, LRPAP1, TCF3, APOBEC1, SYK, PARD3, LIFR, HP, POLE2, THNSL2, PIP4K2C, KIT, NCKIPSD, NOTCH1, ZNF581, EXOSC2, PSMA4, LIG1, CREB3L4, MAX, TRMT11, AIFM2, KCNH3, ATP7A, PHLDA1, SYNJ2BP, MRE11, CDH18, PPARD, NOXA1, CCL4, RIPK1, APOE, HRAS, DBNL, CHEK1, TBL1Y, CEP70, ELK1, INTS7, CASQ2, KCND3, HLA-A, GGT1, EPHA4, CXCL10, CYP2D6, FAM43A, PAK2, ATIC, NFKBIA, POLR2D, BCL2L1, ASB13, EIF4A3, RASSF1, BLK, ARPC5L, KCNH4, PLA2G7, CTCFL, FGB, LCMT2, GSTM3, DUSP1, BRIP1, AKT1S1, PSMF1, PNRC1, ATAD2, CAMK2N2, DDX42, NRP2, PIP4K2A, TOP1, HAGH, SYCP2, DDX23, UBE2B, ESPL1, APBA2, PSAP, C5AR1, LAX1, CAT, IGF1R, COX5A, NPY, NUP133, KPNA4, RAB9A, SOX30, LHX1, ADCY6, PRDX1, APOA1, DUSP23, CYP2F1, BLMH, ASCL4, FOXA3, CSN2, EGR2, BHLHE40, CSF2RA, IRF2, PTGER4, TLR10, FIP1L1, USP1, OBSCN, KCNG3, HLA-E, PSMA6, CPNE6, SOX4, ITGB8, ALDH9A1, TNF, SARDH, GDI2, HSPA8, PRKAR2B, NOX3, NPHS2, GHRH, PRKACA, CSNK2A1, HMGB1, GNA15, COL8A1, MAPK12, LYN, ACACB, NFKB1, DDC, RBM14, ALDH3A1, OR4C11, GGT7, ETV7, GTF2H1, MED14, ARAF, TUBA1B, MKI67, MED15, RELA, NFKB2, PTPN6, NDUFS6, WASL, TDG, CARHSP1, GMNN, CRY1, PPARG, FTH1, HHEX, ICAM3, AP2M1, NFKBIZ, CDK12, ACVR2A, DLG1, CISH, NLE1, MIDN, VCP, SDC2, DOCK1, ABR, TLCD3A, PDGFRB, HEMK1, ADH1A, ADCY5, AGPAT2, CCDC106, KIF23, S100A9, LTA4H, P2RY1, ALDH1A3, CCL16, RAC2, CCL13, BMPR1A, RORA, CEP72, AHNAK, F10, MED26, GSR, LMX1B, RPS6KB1, CCR1, PAPSS1, PFKFB1, CLDN3, SELL, DDR1, DMRTB1, TK1, VTA1, ADCY3, BCL2L11, PSMB4, GSTM2, EGFR, PAK4, CXCR3, GAK, DGCR8, ADCK1, ANKH, UGT2B28, HOXA9, TAF6, NCK1, IFNGR1, TRIP12, CCL27, METTL2B, ATF6, AFF4, GRIN2D, IL18, HLF, OR52M1, ZNF250, PPARA, ITGAD, SPN, EEF2, ETS1, FBXO5, ACAP3, PYGL, DIP2A, MED30, ALPK1, PSMA5, CXCL16, GSTT2B, NME4, ZYX, FTCD, CEBPB, GMDS, CDKL5, CYP2C18, PDPN, IFI27, BTG1, FGF3, ENPP3, UXT, CXCL1, CDKL4, KNG1, PSME1, PIP5K1B, NCK2

Column: 41598_2025_13604_MOESM2_ESM.xlsx-S1-Unnamed_4
Genes (100): PIK3R3, RXRA, BCL3, PRKACA, PTPN6, CDKN2C, RB1, ACTN4, LIG1, CDKN1A, ACTB, DAP3, HCLS1, ABHD11, KAT5, FASLG, HSP90AA1, CD79B, MYB, CP, CDC45, CD2, BLNK, UBC, ACLY, CREBBP, FGR, CDKN2A, C5, CTBP2, AGR2, CDK2, HIRIP3, GPBP1L1, MAPK1, LCK, CCR5, EP300, CCL19, DHRS3, CD19, CD79A, GRB2, CCL20, PLCG1, BCL6, ATAD2, ZAP70, DAXX, STAT3, DHCR24, CDKN1B, CD3E, NOTCH1, E2F1, NUCLEOLIN, BTK, SRC, ELF3, CD81, HSP90AB1, CCR7, CDC25B, SP1, MDM2, JUN, VAV1, GAPDH, FOXA1, DNMT1, NFKB1, EIF4B, ABCC5, CTCF, AKT1, EEF1A1, PRMT1, HRAS, C3, AR, BAG1, ETS1, CTTN, ERBB2, FYN, CLIC1, CXCR4, ABL1, TP53, CD5, ANXA6, ALDOA, CALM3, CCL5, BRCA1, CTNNB1, GRIN2A, BCL2L1, PPARG, ESR1

Column: 41598_2025_13604_MOESM2_ESM.xlsx-S2-Unnamed_4
Genes (100): CSRP3, CCL2, MYOG, MYF6, CALM1, AKT1, DKK1, CSNK2A2, PIK3CA, CD44, CDK7, EP300, ACTN1, STAT3, MAPK12, ACTC1, ACVR1B, CDK2, C3, SERPINE1, MYC, ACTN2, GRK5, A2M, CCND1, EGFR, MAPK1, CSNK1G1, CSF2, CDK6, CTCF, BCKDK, CAMK2B, TGFB3, MAPK14, BRD2, FABP4, F2RL1, ACTB, ACVR1, FN1, CDKN1A, CDK4, CSNK1D, CSNK1E, CAMK2D, CRKL, BCR, CSNK2A1, TCAP, CDK5R1, CTNNB1, SPARC, MYOZ1, COL1A2, CHEK1, PRKCA, MMP9, APP, MYL2, CAV1, MAPK3, CDK5, CSNK2B, GNA15, ITGA5, AURKB, SRC, ADCK2, DCN, MMP2, IRS1, IL1B, GRK2, IL6, CAMKK1, COL1A1, FOSL1, TNF, ACTA1, CREBBP, THBS1, RAC1, FGFR4, NFKB1, TTN, ANKRD1, CEBPB, UBC, ARAF, ANXA1, TIMP1, CSK, FOS, FGR, HRAS, NGF, JUN, IL1A, TGFB1

Column: 41598_2025_13604_MOESM2_ESM.xlsx-S3-Unnamed_9
Genes (57): CD79A, KRT19, FOXA1, EPHX3, CDKN2A, PAX1, CD8B2, SMC1B, MUC4, EYA2, TMPRSS2, UBD, CYP4X1, SYCP2, MEI1, NUP210, NEFH, TLX3, KLHL35, DMRTA2, GABRP, NOS2, TCP11, KRT13, ZNF541, TCIM, STAG3, FOXRED2, KCNS1, WFDC2, SIM2, MYO3A, YBX2, OR2I1, LOC102723407, ZFR2, CXCL17, PTN, RIBC2, SYNGR3, PODXL2, CLGN, SYCE2, FAM3B, TMSB15A, JCHAIN, BRME1, RNF212, CLDN3, TAF7L, PLAC8, BTNL9, FDCSP, ARHGAP4, MAP7D2, CDKN2C, CLDN10

Column: 41598_2025_13604_MOESM2_ESM.xlsx-S4-Unnamed_9
Genes (99): DLX3, CASP14, SH2D5, IGF2BP2, TNC, SPRR2E, IL36RN, SERPINE1, CDA, CPA4, KRT75, COL4A6, WFDC12, CA12, LY6G6C, COL12A1, DMKN, CAV1, AKR1B10, FLRT3, FSTL3, EEF1A2, MUCL1, GJB6, HEPHL1, EPGN, MAGEA3, IGFL2, CARD18, F2RL1, CALB2, CLCA2, DSG1, INHBA, LCE3D, KLK10, KRT1, C6orf15, KRT6C, MAGEA6, S100A7A, KLK14, S100A7, PI3, GALNT6, KRT6B, DES, KRTDAP, CRCT1, IGFL3, MMP1, KLK13, SPRR2G, GSDMA, TENM2, SPINK6, HOXC13, PNLIPRP3, KLK5, KLK6, RDH12, MMP10, ASPRV1, DSC1, SPRR1B, PRR9, MMP3, RAB38, GJA1, MFAP5, HSPB3, GOLGA7B, FAM25A, KLK7, SPRR2B, EREG, CCNA1, IGFL1, LCE3E, KRT16, SPRR4, RNASE7, SBSN, CXCL14, SLURP1, PTHLH, SDR9C7, IGFBP6, MMP13, MSX2, KRT14, PPP2R2C, VEGFC, KLK8, AMIGO2, KLK11, MAGEA4, AREG, SRPX

Column: 41598_2025_13604_MOESM2_ESM.xlsx-S5-List_of_common_genes_in_PathExt_top100_Subtype_1_and_2_key_genes
Genes (17): MAPK1, NFKB1, HRAS, FGR, UBC, CDKN1A, SRC, CTNNB1, AKT1, STAT3, EP300, JUN, C3, CTCF, CREBBP, CDK2, ACTB

Column: 41598_2025_13604_MOESM2_ESM.xlsx-S11-One-way_ANOVA_showing_the_significance_among_gene_expression_of_Subtype2_specific_PathExt_key_genes_and_DEGs_in_various_cell_types
Genes (191): COL1A1, CDK4, BRD2, CPA4, KLK5, KRT75, GSDMA, COL1A2, CALM1, ACTB, FSTL3, CREBBP, CRKL, THBS1, CSNK2A1, CASP14, CSNK1E, APP, EP300, STAT3, INHBA, EREG, LCE3E, MYF6, FABP4, TNC, SPRR2G, RAB38, TCAP, MSX2, S100A7, S100A7A, JUN, SH2D5, FAM25A, FN1, NGF, ACTC1, FGR, EEF1A2, MYL2, MFAP5, IGF2BP2, MAPK1, MAGEA6, MUCL1, IRS1, BCKDK, CCL2, NFKB1, KRT16, IL36RN, IL6, ACTN2, KRTDAP, KLK7, VEGFC, TNF, IL1B, MMP3, MAPK12, CARD18, CSNK2B, CSRP3, PTHLH, CSNK2A2, EPGN, CTCF, CAMK2B, MAGEA3, DSG1, F2RL1, CDK5R1, TGFB1, CXCL14, RDH12, KLK11, PIK3CA, CALB2, DMKN, LY6G6C, CLCA2, HEPHL1, KRT6C, AURKB, DES, HSPB3, RNASE7, AREG, MMP2, PRKCA, ACTA1, MYOZ1, FOSL1, PNLIPRP3, KLK6, UBC, CCNA1, IL1A, CAV1, GRK5, TGFB3, MAGEA4, CDA, SRPX, PRR9, GJA1, A2M, CSNK1D, SPARC, CDK5, IGFBP6, CTNNB1, SPRR2B, GJB6, CDK6, CRCT1, COL12A1, CDK2, WFDC12, MMP13, CEBPB, MAPK14, IGFL2, IGFL1, MMP9, KLK8, GALNT6, CSK, PI3, CDK7, MMP10, ASPRV1, ITGA5, MYOG, KRT6B, MAPK3, DKK1, DLX3, KRT1, GRK2, CSF2, MYC, DCN, GNA15, SBSN, BCR, CAMKK1, CD44, SDR9C7, ACTN1, SPRR1B, FOS, KLK13, AKT1, AKR1B10, CHEK1, ANKRD1, ARAF, PPP2R2C, FLRT3, AMIGO2, TTN, SRC, KLK10, CCND1, FGFR4, ADCK2, TENM2, EGFR, ACVR1B, COL4A6, KRT14, CSNK1G1, CA12, HOXC13, GOLGA7B, HRAS, ANXA1, CAMK2D, SLURP1, SERPINE1, CDKN1A, TIMP1, SPRR2E, ACVR1, C3, MMP1, RAC1, SPINK6, LCE3D

Column: 41598_2025_13604_MOESM2_ESM.xlsx-S14-Results_from_the_DGIdb_database_showing_gene-drug_inetractions_along_with_the_score_for_the_PathExt_subtype_2_key_genes; 41598_2025_13604_MOESM2_ESM.xlsx-S14-Unnamed_7
Genes (10): EGFR, ACTB, JUN, AKT1, CTNNB1, STAT3, TGFB1, MYC, FN1, SRC
